Paper: PMC12376479
Source: Rummagene, which extracts columns of genes from supplementary tables. Genes are given as human symbols even where the study used another organism, and not in the table's order.

Column: 11658_2025_781_MOESM1_ESM.docx-1-Primer_Name
Genes (6): ALDH3A2, PFKM, HK1, NSUN2, ALDH7A1, GAPDH

Column: 11658_2025_781_MOESM1_ESM.docx-2-Antibodies
Genes (5): NSUN2, ALDH3A2, PFKM, HK1, ALDH7A1
